Paper: PMC6770277
Source: Rummagene, which extracts columns of genes from supplementary tables. Genes are given as human symbols even where the study used another organism, and not in the table's order.

Column: pbz016.nxml--Unnamed_0; pbz016.nxml--Unnamed_2
Caption: CSC markers in HNSCC in vitro. Below we briefly discuss some commonly used markers. **Table 1**  CSC markers for HNSCC CSCs isolationCD24CD29CD44CD98CD133ALDHc-MetSide populationSphere
Genes (5): PROM1, ITGB1, CD24, MET, CD44
